Paper: PMC2386453
Source: Rummagene, which extracts columns of genes from supplementary tables. Genes are given as human symbols even where the study used another organism, and not in the table's order.

Column: 1477-5956-6-12.nxml--Unnamed_1
Caption: which have their expression modified due to hTERT transfection was created (Figure 2). Table **4**  Protein descriptions of the white nodes of the Protein association network (Figure 2)ACTA1BARD1CDC37CHC1EIF4G1ILF2KPNB1MAPKAPK2MAPKAPK5NR3C1NUTF2PLAURANBP1RANBP2RANGAP1
Genes (13): ATP6V1G2 COPE CSTF1 EIF4A1 HNRNPH1 HSP90AA1 ILF3 LGALS1 NR3C2 PSMA3 PSMB6 RAN RPSA

Column: 1477-5956-6-12.nxml--Gene_name_STRING_protein_association_network_legend
Genes (15): ACTA1 BARD1 CDC37 EIF4G1 ILF2 KPNB1 MAPKAPK2 MAPKAPK5 NR3C1 NUTF2 PLAU RANBP1 RANBP2 RANGAP1 RCC1
